Paper: PMC6200585
Gene lists read by software from the paper's tables and supplementary files (Rummagene). Names were converted to human gene symbols, whatever the organism studied; row order is not kept.

Column: v1.xml-Table_2-Gene
Genes (21): KMT2D, CDKN2A, ASXL1, BRAF, MED12, CD58, CD79B, PIK3R1, B2M, MYD88, CDKN1B, STAT3, CREBBP, CCND3, PRDM1, RB1, BMF, FBXW7, CIITA, CARD11, NFKBIE
